Paper: PMC7098081
Source: Rummagene, which extracts columns of genes from supplementary tables. Genes are given as human symbols even where the study used another organism, and not in the table's order.

Column: 13059_2020_1997_MOESM1_ESM.docx-1-Gene
Caption: Population characteristics of the **1**  Additional file 1: Tables S1-S3 and Fig. S1-S6
Genes (38): SLC12A2, NLRC3, DNAJC15, SPTBN1, ZNG1A, HSPB7, FBN2, CHRNB1, TRMT61B, EML3, ZNF200, MGMT, ZNF174, SRP54, KYAT3, YBEY, SLX4IP, CYP19A1, FCHO2, CLYBL, PIGV, SNTA1, NBPF3, HIBCH, DYNLT5, DYSF, ST7L, PPP1R11, BORCS7, FADS2, HEATR3, ZNF593, FOXK2, GLDN, TMBIM1, PILRB, CWF19L1, ZNF438

Column: 13059_2020_1997_MOESM1_ESM.docx-2-Gene
Caption: Population characteristics of the **1**  Additional file 1: Tables S1-S3 and Fig. S1-S6
Genes (41): BTN3A2, ST7L, DNAJC15, TULP4, COA8, SRR, FLCN, PRDX2, PGAP6, CPE, CRYZ, IQGAP1, FCHO2, GDPGP1, EML3, EIF2B2, BRI3, KYAT3, STOX1, MBOAT7, TRMT61B, CYP19A1, GLDN, DYNLT5, BORCS7, WDR81, ZNG1A, RRP15, PILRB, DPYSL4, MGMT, WDR6, GAL, ARL14EP, MRPL21, VNN2, NCKIPSD, SPPL2A, SPTBN1, EEF1AKMT2, SPATA20

Column: 13059_2020_Article_1997.nxml--Gene
Caption: observed a total of 69 significant eQTL associations for the eBMD GWAS variants (Table **1**)  Genetic loci demonstrating co-localised eBMD GWAS and osteoclast cis-eQTL associationsCCR5SFMBT1ZBTB38CPEGNA12CALD1METTL10RIPK3EIF2B2ACYP1IQGAP1FLCNLLGL2TMEM38AFKRPUBE2MUBE2L3FOXRED2ZBED4PPP6R2LINC01420
Genes (21): SFMBT1, NBDY, PPP6R2, FOXRED2, ZBED4, EIF2B2, RIPK3, ACYP1, ZBTB38, FLCN, GNA12, IQGAP1, LLGL2, CCR5, UBE2L3, CPE, CALD1, EEF1AKMT2, UBE2M, FKRP, TMEM38A
